Paper: PMC7343485
Gene lists read by software from the paper's tables and supplementary files (Rummagene). Names were converted to human gene symbols, whatever the organism studied; row order is not kept.

Column: aging-12-103364-s001..docx-0-TFs
Caption: another 37 TFs were downregulated (Figure 5A and 5B). According to the relevant TFs (**Supplementary Table 1**)
Genes (25): ATF3, EBF1, EGR2, GATA3, GATA6, GRHL2, IRF4, LHX2, LIN9, LMNB1, MAFF, MEF2C, MYH11, NCAPG, NFATC1, NFIC, NR4A1, PRDM1, SOX17, SRF, STAT1, TCF21, TEAD4, TTF2, WWTR1

Column: aging-12-103364-s001..docx-0-Immune_genes
Caption: another 37 TFs were downregulated (Figure 5A and 5B). According to the relevant TFs (**Supplementary Table 1**)
Genes (31): ANXA6, BST2, CACYBP, CXCL10, CXCL12, EDNRA, ELN, IFIH1, IGF1, MAP3K8, MMP9, NFATC1, NFATC4, NR3C2, NRP2, OGN, PDGFD, PDGFRA, PTGER3, PTX3, RAC3, RBP7, SLIT2, SPP1, STAT1, TAP1, TAP2, TGFB3, TGFBR2, THBS1, ZC3HAV1L
